Paper: PMC9951459 (part 2 of 3)
Gene lists read by software from the paper's tables and supplementary files (Rummagene). Names were converted to human gene symbols, whatever the organism studied; row order is not kept.

Column: 40104_2022_813_MOESM8_ESM.xlsx-Selective_sweeps_genes-Unnamed_39
Genes (52): SLC71A1 MYO9A KIF12 LAMTOR3 MAP2 MAP3K14 RB1 TSC22D2 TERF2 SOD3 STK17B RASGRP3 IL33R MIF USP3 CCNE1 RDM1 PARD6A DPT CSF1 KCTD21 IFI30 BLTP2 RNMT GNA11 SAV1 LYRM1 EIF2B2 MC4R CLEC16A SLC2A14 RBM3 RAG2 MRPL15 KCNAB1 RNPEP DKC1 TRAPPC2L ASCL1 RBBP8 ZBTB8A COXFA4L3 FOXRED2 THOC7 ACSL1 HOXD13 GTF3A OAZ1 PYROXD1 CCDC93 ATOH7 LRP2

Column: 40104_2022_813_MOESM8_ESM.xlsx-Selective_sweeps_genes-Unnamed_40
Genes (45): DDX18 GMPS FAM174C ATXN7 CA12 TENT4A LPAR6 EVX2 PABPN1L NANOG SELENOI PAH ALG8 DEXI DHRS9 DNAJB14 DHX15 DDX51 S1PR4 MIMS1 RECQL HECW2 CABLES1 CYB5B UNC80 MYO1D C5orf22 AHCYL1 ZP2 MAST3 RASL11A NIN PFN2 LTBP1 VTN SOX17 NAV1 CENPU SLC35A3 MLH3 PBLD HERPUD1 URI1 IL18R1 SPATA20

Column: 40104_2022_813_MOESM8_ESM.xlsx-Selective_sweeps_genes-Unnamed_41
Genes (48): CD79B PPARGC1A GOLT1B KANSL1L AICDA ZNF536 TTC27 TXN2 AGL ARRDC2 TVP23A RCBTB2 DROSHA HNRNPH3 PYGL SLC30A4 SLC35D4 SLC46A1 H2AZ1 PTK2B LDLRAD4 GSTT1 PRIMPOL STRIP1 CETP GTF3C3 NCLN NFAT5 IGF1 ACYP1 LRRC4C EPN3 DPP10 EFNA2 RPL21 TSLIG1 IL18RAP ANKS4B RAB8B PSMD6 NDUFC2 CDK5R1 RNF13 SYT2 ABCB11 CBFA2T3 XKR4 LNPK

Column: 40104_2022_813_MOESM8_ESM.xlsx-Selective_sweeps_genes-Unnamed_42
Genes (47): MPP1 CDH6 ZC2HC1C SLC13A2 NLRC5 CRYM DNA2 RBBP4 CDH15 RPS27L PWWP3B PPP3CA RIOK3 ACADL MYH9 SCN4A THRSP BIRC6 CHRNA2 MYCBPAP FRRS1 API5 MISO1 PPP1R12B NQO1 G6PC2 CYSLTR2 MFAP5 DDTL CEP192 BLOC1S6 ALX3 PEX11G PGAP1 SLC9A4 ATP5MC3 TRIM9 FZD2 PRICKLE2 COMMD2 CELF5 CASP3 PARPBP TMEM68 BCAT1 ADGRA3 NUBP1

Column: 40104_2022_813_MOESM8_ESM.xlsx-Selective_sweeps_genes-Unnamed_43
Genes (40): PALMD ARHGEF18 GPATCH8 WWTR1 RIMKLB SOX5 NEK9 KCTD14 CABIN1 SLC25A16 EPHX2 KCNIP4 SLC22A31 LACTB F8 TTC17 SYNC USP12 SEH1L RMC1 PMCH CDH9 ACSF2 YIPF4 ADAMTS9 ATF2 BANK1 NDUFS7 CPNE2 NMRK2 PLCH1 SPC25 FNDC3A NOB1 MYL1 SLC6A17 ANKRD44 TEKT5 SLC9A2 FOXN1

Column: 40104_2022_813_MOESM8_ESM.xlsx-Selective_sweeps_genes-Unnamed_44
Genes (39): NPC1 MAGI1 PSME3IP1 FUNDC2 PTPN2 SLC39A8 TPM1 TBX6 PLPPR5 CERS6 TM4SF4 EMP2 SF3B1 CHN1 UNC119 LRRC59 SCARA5 IRF2 DAZAP1 ANKRD11 KCNC4 SLC67A2 TMX1 CSRP1 TSHZ3 MME NHSL3 WWP2 TMED10 CDC42EP3 PACRGL GPR12 NUP37 INSR SPPL2A PHC1 LANCL1 INTS4 MLNR

Column: 40104_2022_813_MOESM8_ESM.xlsx-Selective_sweeps_genes-Unnamed_45
Genes (33): CDH10 PSMG2 RPS15 TM4SF1 FOS CDADC1 RBM15 SLC25A26 PHLDA3 ITGA2B NFKB1 YARS1 ENPP6 GRIN2A CPS1 TLN2 USE1 SLIT2 PLPPR4 WASHC3 PIGS KIFBP M6PR RSPRY1 AAMDC CRKL GPR149 COQ10B FRMD6 TMEM182 ANKRD29 WASF3 EME1

Column: 40104_2022_813_MOESM8_ESM.xlsx-Selective_sweeps_genes-Unnamed_46
Genes (33): APC2 CAB39L POU3F3 TRPM7 FNDC5 PSMD7 CEP76 DHX36 CMC4 TNNI1 JDP2 CDK8 CDH18 SNX7 ERBB4 STOX2 ARL2BP MANBA GNG2 KLHL22 CHRNA1 MYO9B LAMA3 ALDOC VPS26A MRPL27 DRAM1 HAPSTR1 GRN RSF1 LRIG1 TM4SF18 SLC16A4

Column: 40104_2022_813_MOESM8_ESM.xlsx-Selective_sweeps_genes-Unnamed_47
Genes (31): PLLP CP SMPD4 RNF6 SETDB2 SUPV3L1 CLNS1A SPG7 ARHGEF26 TMEM98 SPIRE1 PROK1 GNPTAB KBTBD8 BATF VPS13C TRAPPC11 BRCC3 HAUS8 MRPS9 XYLT2 NCAPG BLTP2 UBE2D3 HSPD1 IKZF2 USP8 USP7 TNNT2 WIPF1 HPCA

Column: 40104_2022_813_MOESM8_ESM.xlsx-Selective_sweeps_genes-Unnamed_48
Genes (32): GGT5 OGT GABPB1 RPL13 CD300LG PKP1 LAMTOR5 ATP8A2 C19orf25 CPAMD8 CHPT1 CARHSP1 ARHGAP27 PHF11 CX3CL1 SUCLG2 HKDC1 RAP2B TGFBRAP1 RORA HPS3 CISD2 HSPE1 FLVCR2 SPAG16 RNF19B DPYD LCORL GPR155 PTGDR RWDD4 SDF2

Column: 40104_2022_813_MOESM8_ESM.xlsx-Selective_sweeps_genes-Unnamed_49
Genes (27): HK1 ICE2 TTLL5 PTGER2 SNRPD3 FAM184B PLEKHM1 ITGB1BP2 HDC BDH2 P2RY1 MOB4 SHISA2 TAFA1 F2RL3 RAB37 GYG1 REEP6 CPNE7 PMM2 ING2 AQP11 VWC2L AK2 PGA3 SUPT6H CCL17

Column: 40104_2022_813_MOESM8_ESM.xlsx-Selective_sweeps_genes-Unnamed_50
Genes (26): MBNL1 TGFB3 SIN3B RDM1 KCNA10 PCSK4 TACR2 MED28 DPEP1 FHL2 ANXA2 RAB34 NUP58 RANBP10 CENPE AZIN2 GUCD1 BARD1 NHERF1 NONO TAFA4 RFTN2 TMEM186 PAK1 TXNDC16 GATM

Column: 40104_2022_813_MOESM8_ESM.xlsx-Selective_sweeps_genes-Unnamed_51
Genes (25): MTMR6 NDUFS5 GDPD4 CENPT RPL23A NAT9 UPB1 PLCL1 ABCA12 PDE8A KCNA2 ZMYM3 TMEM38A RSPH6A GPR137C CHMP1A TSPAN15 CDKN2AIP IFT43 BNIP2 EOGT ADAMTSL5 SUCNR1 LAP3 ABAT

Column: 40104_2022_813_MOESM8_ESM.xlsx-Selective_sweeps_genes-Unnamed_52
Genes (20): CD79B AMER2 ERO1A GTF2A2 WWC2 GPATCH2L THOP1 MACF1 ADORA2A CLRN2 METTL22 CDK10 GJB1 NUTF2 SLC38A12 KCNA3 CFAP96 TMF1 MYO7A ATIC

Column: 40104_2022_813_MOESM8_ESM.xlsx-Selective_sweeps_genes-Unnamed_53
Genes (22): UBA3 CAPN5 MIPEP SGTA PPIE SMIM7 TLCD1 TMEM114 PSMC6 AADAC ETV7 FN1 PDLIM3 GRIN2C DCTD SPECC1L SCN4A GCNT3 NLGN3 QDPR WHAMM EDC4

Column: 40104_2022_813_MOESM8_ESM.xlsx-Selective_sweeps_genes-Unnamed_54
Genes (22): ACER3 NEK8 MED12L SLC35E1 TENM3 BCR SORBS2 VPS9D1 FTSJ3 MED12 OTUD7A STYX KCTD20 LDB2 PABPC4 FDXR ARL6IP5 SLC39A3 HOMER2 NRN1L MREG TNFRSF19

Column: 40104_2022_813_MOESM8_ESM.xlsx-Selective_sweeps_genes-Unnamed_55
Genes (20): UBE2F GNPNAT1 KLF13 STK38 AGA LMOD3 RAMAC P2RY13 IL2RG PSKH1 RAB36 ZNF276 FADS6 TRAF4 PSMC5 CHERP SACS HEYL DIRAS1 TSKU

Column: 40104_2022_813_MOESM8_ESM.xlsx-Selective_sweeps_genes-Unnamed_56
Genes (18): TRPM1 RSPH14 FRMD4B TAPT1 THAP12 SNX12 FERMT2 BTBD1 NT5C1A C19orf44 USH1G GADD45B SMARCD2 FANCA CTRL SGCG NEIL3 FAM222B

Column: 40104_2022_813_MOESM8_ESM.xlsx-Selective_sweeps_genes-Unnamed_57
Genes (17): TM6SF1 GALNTL6 ERAL1 GPR87 SPIRE2 SLC7A3 DDHD1 EXOC3L1 GNAZ MITF CALR3 MAP1S OTOP2 ASIC2 WNT11 HPCAL4 PROM1

Column: 40104_2022_813_MOESM8_ESM.xlsx-Selective_sweeps_genes-Unnamed_58
Genes (14): DLG3 OTOP3 EPS15L1 HDGFL3 FGFBP2 BMP4 FCHO1 UVRAG TRIT1 SLC5A1 E2F4 GALNT7 TCF25 P2RY14

Column: 40104_2022_813_MOESM8_ESM.xlsx-Selective_sweeps_genes-Unnamed_59
Genes (15): MTMR10 YWHAH GPR171 ELMO3 CD38 B3GNT3 MIS18BP1 MYCL KLF2 ART1 GDPD2 BNC1 MC1R HMGB2 HID1

Column: 40104_2022_813_MOESM8_ESM.xlsx-Selective_sweeps_genes-Unnamed_60
Genes (12): CLRN1 FANCM FLOT2 MFSD2A JAK3 SH3GL3 SAP30 BST1 AP1M1 TUBB3 FAN1 TMEM208

Column: 40104_2022_813_MOESM8_ESM.xlsx-Selective_sweeps_genes-Unnamed_61
Genes (14): MPHOSPH10 CAP1 FAM32A FBXL5 CDR2L MATCAP1 PRR14L PHF12 SAXO2 SCRG1 DEF8 HEBP2 SIAH2 SLC5A5

Column: 40104_2022_813_MOESM8_ESM.xlsx-Selective_sweeps_genes-Unnamed_62
Genes (13): KCNN1 SEZ6 HAND2 LCAT CC2D2A DBNDD1 MCEE PPT1 MRPL58 FKBP3 CIB3 PISD EFL1

Column: 40104_2022_813_MOESM8_ESM.xlsx-Selective_sweeps_genes-Unnamed_63
Genes (14): APBA2 SFI1 RPL11 SELENOT RAB8A ATP5PD PRPF39 MEX3B RIPOR1 PIPOX C1QTNF7 RNF121 OCLN DRC4

Column: 40104_2022_813_MOESM8_ESM.xlsx-Selective_sweeps_genes-Unnamed_64
Genes (13): EIF4ENIF1 MYO18A NR2F6 ELOA KCTD2 EIF2A CEP44 CTCF NUMA1 ENTREP2 TPM4 CPEB2 TMC3

Column: 40104_2022_813_MOESM8_ESM.xlsx-Selective_sweeps_genes-Unnamed_65
Genes (15): ABHD8 LAMTOR1 PTPRS NKX3-2 CRYBA1 CDH1 CARMIL2 SLC16A5 SERP1 PITHD1 STARD5 FBXO8 DRG1 TOGARAM1 TJP1

Column: 40104_2022_813_MOESM8_ESM.xlsx-Selective_sweeps_genes-Unnamed_66
Genes (14): AARS1 LRTOMT PATZ1 TSC22D2 TARS3 HPGD MRPL34 KLHL28 JPT1 RAB28 TANGO6 LYPLA2 IL16 NUFIP2

Column: 40104_2022_813_MOESM8_ESM.xlsx-Selective_sweeps_genes-Unnamed_67
Genes (13): CFAP161 PFN2 GLRA3 ARMC7 ANAPC15 PIK3IP1 TM2D3 LRFN5 KDM4B HAS3 DDA1 TAOK1 GALE

Column: 40104_2022_813_MOESM8_ESM.xlsx-Selective_sweeps_genes-Unnamed_68
Genes (11): HMGCL LIMK2 GPM6A GIT1 MAPDA RNF13 SUMO2 TLNRD1 CHTF8 SLCO2B1 ANO8

Column: 40104_2022_813_MOESM8_ESM.xlsx-Selective_sweeps_genes-Unnamed_69
Genes (10): GTPBP3 NUP85 LARP6 FUCA1 WDR17 MESD RNF5 COMMD2 UTP4 ANKRD13B

Column: 40104_2022_813_MOESM8_ESM.xlsx-Selective_sweeps_genes-Unnamed_70
Genes (10): GGA3 CORO6 CNR2 CILP2 SPATA4 C12orf43 CEMIP SNTB2 LRRC49 WWTR1

Column: 40104_2022_813_MOESM8_ESM.xlsx-Selective_sweeps_genes-Unnamed_71
Genes (10): THSD4 TM4SF4 MRPS7 ABHD17C PDF HNF1A PNRC2 ASB5 NDUFA13 SSH2

Column: 40104_2022_813_MOESM8_ESM.xlsx-Selective_sweeps_genes-Unnamed_72
Genes (8): TM4SF1 SPPL3 SRSF10 SPCS3 GATAD2A MIF4GD EFCAB5 NIP7

Column: 40104_2022_813_MOESM8_ESM.xlsx-Selective_sweeps_genes-Unnamed_73
Genes (7): ACADS TM4SF18 TMED6 VEGFC NSRP1 MAU2 SLC25A19

Column: 40104_2022_813_MOESM8_ESM.xlsx-Selective_sweeps_genes-Unnamed_74
Genes (7): TERF2 SLC6A4 MTHFD2L CP GRB2 MYOM3 UNC119B

Column: 40104_2022_813_MOESM8_ESM.xlsx-Selective_sweeps_genes-Unnamed_75
Genes (7): HPS3 BLMH TMEM94 MLEC IL22RA1 EPGN CYB5B

Column: 40104_2022_813_MOESM8_ESM.xlsx-Selective_sweeps_genes-Unnamed_76
Genes (7): NFAT5 CABP1 EREG GRHL3 CASKIN2 TMIGD1 GYG1

Column: 40104_2022_813_MOESM8_ESM.xlsx-Selective_sweeps_genes-Unnamed_77
Genes (5): NIPAL3 AREG CPD NQO1 MCHR1

Column: 40104_2022_813_MOESM8_ESM.xlsx-Selective_sweeps_genes-Unnamed_78
Genes (5): GOSR1 RCAN3 TSEN54 NOB1 USO1

Column: 40104_2022_813_MOESM8_ESM.xlsx-Selective_sweeps_genes-Unnamed_79
Genes (5): G3BP2 SLC25A44 WWP2 LLGL2 TRARG1

Column: 40104_2022_813_MOESM9_ESM.xlsx-Selective_sweeps_genes-Unnamed_8
Caption: Across 23 autosomes (GGA1–GGA15, GGA18–GGA21, GGA23, and GGA2**6**)  Additional file 9: Table S6. Summary of chicken genes and their human orthologs within genomic regions of selective sweeps as retrieved from BioMart (Ensembl Genes release 106)
Genes (2185): COQ6 FOLH1 PHOSPHO2 IFRD1 SMOC1 TNFRSF21 ZZEF1 LXN CARHSP1 LIPT1 TET2 EXOC8 STAB2 ZC3H15 SIAH2 KCNIP4 NPAS3 GSTCD PPM1L TULP3 TRAT1 ETNPPL INPP5K SRP14 VPS13C GCNT3 TRPV2 SLC2A11 ABRA CLBA1 GHRL DMD RPS27L CAD FGB GDF15 MRPL15 RYR3 CCDC83 FAM114A1 INO80D RNF5 CDH10 CIP2A CERS1 RAB10 ESCO2 CALB1 TDRD6 FITM2 PAQR3 USP34 HAT1 SH3GLB1 DHODH CD9 CMBL EXD2 RPS6KL1 SOCS3 EML6 RAB38 FERMT2 TOGARAM1 BTBD7 RSU1 BCL11A RPS7 SFRP2 CCKAR XNDC1N SUGT1 ACTR8 SLC7A7 GPR68 TGFBR3 LRRC75B CROT MARCO CMC1 MAPK10 NUDT14 GLT8D2 VWF OXTR ST8SIA6 CAND2 ANO2 HSCB SUGP2 KDM4B CLIP4 KLF13 GDPD4 LMO4 YLPM1 ADCY7 HGF NMS LIN7A BMPR2 METTL25 CCDC177 KXD1 SCO1 CHMP1A FKBP8 IST1 KCNA6 LAD1 GK2 MEIOC PDZRN3 RB1CC1 WDR6 POLA1 PYROXD1 CASP3 BRDT LDLRAD3 DKK2 DPYS CCDC91 NMRK2 USP35 CSRP1 EMC8 MLLT1 HEG1 PICALM ABCB11 CCDC89 WWC2 ARL4A HERC1 LSMEM1 EGLN1 RNASEH2B NXPH1 RPA1 DRC1 GAS2 MIA2 GGPS1 MED28 PTHLH KALRN DHRS13 FAM184B SEPSECS TMED10 OPN5 ATP8A2 POU4F3 CRY1 MYO1B PMS1 SAFB2 KIF1B MYO10 EFR3B AMY2A ERC2 NPAS2 TBC1D8 DTNA IMMP2L CHEK2 TRAPPC8 SLC17A6 PSMC1 HSD11B1L HPS3 THRSP MID1IP1 CD47 HIBCH GRXCR1 WASHC3 TMTC2 ARFGAP3 ITGA6 SOCS4 TTC8 COMP CC2D2A PTPN21 RCAN2 SNAP25 ZNRF3 KCTD21 CCDC178 SLIT2 SERPINB11 ACER3 COL25A1 TKTL1 MYO1F GLP1R TMEM131L RBM34 MTERF2 THAP12 GUCA1C GNPNAT1 PARD3B MFAP5 IAPP THSD4 TXNDC16 LRFN5 SMG6 RFX2 SMARCB1 CHPT1 HADH QRICH1 ADH4 CLRN2 CIB2 FLVCR2 SLC9A4 C19orf12 RNF13 MCM6 XBP1 RGS20 TRAPPC6A GALNT1 ALS2CL DMP1 PMCH NUP35 IL1R2 RFC1 SERP1 WDR73 ENTREP2 FKBP4 EDAR DCAKD RPL34 SOX17 CFAP90 GADL1 PKN2 FBXL7 PTK2B SLC43A2 ITFG1 HSPH1 GPR137C OSBPL11 ZNF277 SCN4A HYKK SAP30 AEBP2 UPF1 LSM4 PGM2 FKBP5 RDM1 HIC1 PDCL3 CEP170B TRIM35 FOXN1 SNX17 POU3F3 DLST MEIS2 SLC4A7 STXBP6 N4BP1 ZC3H11B GRB10 P2RY14 PCDH17 PPP3CA KLHL8 PIM1 CYBB KCNK17 DHX36 TRMT61B PRMT3 TRH ACOT9 GPT2 GSC2 TPM1 MAP3K9 TULP1 RCN2 RPL31 SLC39A8 PABPN1L LAMTOR3 CD2AP FN1 LZTR1 GFM1 CDH1 ZNF423 MAP3K21 TSLIG3B PARP9 AKR1E2 LIMK2 CLPS GPATCH8 LCT ZFAND3 ICE2 PDE12 GPD1L BRINP2 LACTB MSTN CACNA2D3 PRPF39 TRAPPC12 INTS4 C1QBP PRPF8 CDK5R1 TMEM214 METAP1 ARHGEF5 TNNI1 NUGGC TRIM59 ELF3 FADS6 MYL3 SPAG16 TERF2IP NELFE ERG28 DNAAF2 PISD PDE4C IL18R1 CCDC117 SAYSD1 DYNLT3 ITGAV RHOU DLX1 BTBD9 CACNB2 GPN2 P2RY1 GAS7 TRNT1 SAV1 LGI2 EIPR1 IFNL3 CTPS1 GUCD1 FGF4 UBXN4 EOMES LYSET RNF152 CCDC12 RPEL1 CTU2 GAREM2 AZI2 EMC2 MLEC ADCY3 PPFIA2 USO1 IL12A PLEKHM3 MARCHF11 ADH6 CCDC43 MYH15 ACP1 POP4 MGST1 KLHL15 CORO6 UMPS CYP19A1 LUZP1 RORA FADD TNR GINS2 ANKRD44 ATXN1L USE1 RERG NDUFA9 NETO2 SORBS2 GOLGA5 NEK9 INO80C CNMD CCNE1 USP7 IL12RB1 ANXA10 LEPROT CYB5D2 CCDC59 USP18 LRRIQ1 ABCB1 FTSJ3 PYCR1 ABTB3 URI1 ARHGAP27 AFMID PREB TSHZ3 PCF11 SPG7 MED10 ARMC6 TJP1 GSTA2 ARHGAP11B CABIN1 CEP15 UVRAG EML5 WWP2 NOP58 NCKAP1 MCEE ARID4B TLK1 MINDY3 PRICKLE2 FOXN2 TMEM183A CDH18 GSE1 ZFHX3 MYL10 IMPDH2 COLEC11 ANXA2 COX4I1 MYO1C ZDBF2 ENPP6 CBLB SPAG9 FAN1 EYA2 PLEKHM1 KLHL5 PHC1 COBL MED6 PPA2 NUDC SPARCL1 TMEM38A KLF3 MITD1 PLEKHH1 RETREG1 KLHDC1 SMPDL3B UXS1 PIGN ATL1 SLC9A2 GDF3 SPTLC3 GALNT16 NBEAL1 PIAS4 SPIRE2 CNEP1R1 TENT4A CCND1 ADARB1 BMP3 TMEM135 FANCM KCTD16 PDE3A CADPS STK17B CMTM6 RBBP8 CKAP4 TTC19 FGD5 MPV17L2 API5 ABHD1 HAND2 HHLA2 TMEM98 SF3B1 TMED6 CHRNA3 MYLK3 SRPX CDKL1 CHORDC1 TMEM14A BRD7 UQCRFS1 IL17C LARP6 SIPA1L2 PLA2G7 CHRNB4 UPP1 G6PC2 SLC2A14 SLC40A1 TMTC3 SNRNP48 FJX1 BBS5 SEC13 CRYBA4 SPTSSB CXCR4 KCNV1 MANSC4 MGAT5 IFT122 CPEB2 SH2D1B KIF21B RIPK2 GPATCH3 MAP10 ADH1C NRTN SKIC2 NPC2 NCOA1 SPOCK3 PARVB GTSF1 ZBTB7A NUMA1 ANGPT1 MLF1 FBXO31 MICAL3 DNASE1L3 LRRN3 FBXO8 MMP11 LRRC4C GTF2A2 BBOF1 NANOG TTR SLC16A2 DRG1 C1QTNF7 TERF2 ELOVL6 TBL1XR1 CPNE3 SLC24A4 FOXN3 HTR1D PAPOLG GTF2B FOS CD79B BANK1 KCNAB1 CAT RBM27 VSX2 ADAM20 MAPDA ADAM23 AKAP6 DGLUCY ZNF414 MAN1A2 LAP3 STMN4 ZSWIM7 CILK1 CPD RFX4 PARP14 ANGPT2 CCNYL1 WDTC1 MSH2 ORMDL1 PEX13 HSD17B13 TARS3 ZNF410 CALCRL CLRN1 SFI1 KPNA4 RPA2 HEXIM1 AQP11 TARBP1 METTL8 LSS ALDOC NOBOX FAM107A SLC8A3 ADGRF5 ARHGEF9 FBXO9 MCUB WNT9A SRPK1 SERPINF1 COMMD1 PPP1R21 PIEZO1 FMR1 COX16 PSMA4 CP RPL32 WDR81 TCF25 DDIAS HSP90B1 CTSC DAP TBC1D22B MYT1L DSG2 NELL1 SLC15A5 NRBP1 PRKG2 DDHD1 SLC5A12 ZNF276 AP1M1 KLHL12 GALNT7 FAM222B ANKFY1 NEIL3 OTUD7A ABR PDF PITPNA GPATCH2L KIF18B REV1 RPGR TRIM54 ARHGAP31 ACYP1 TRARG1 FIBIN SPRED1 EHBP1 CYBA RPS6KA5 RAB8A IFT57 FOXL2 RNPC3 ZFP36L1 CHST10 CD38 LAMTOR1 GPR87 YJU2 TSPAN19 VRTN FAM187A H1-8 ADCY2 MAPK8IP3 THEMIS2 SLC26A8 EOLA2 PTGER2 PAK1 NECAP1 HAUS8 CYP2U1 ACMSD NEK8 GLO1 MRPS9 PIGS SLC35E1 PRR14L XK FSIP1 PDHB GORASP2 RLF M6PR ST18 GIT1 AGA GALNTL6 DECR1 CTTN CELSR3 GAREM1 PCDH8 C12orf43 MIF SP3 HAS3 CDKN3 ATXN3L MAPK14 TLN2 DPH1 CREB1 PLEKHA5 KANSL1L CDCA7 RELL1 ETFA CPNE7 CACNA1D AAMDC ITGA2B TMEM40 NAALADL2 SPC25 DALRD3 NMD3 CAPN5 MAPRE2 SAMM50 MC1R NR2C2 CDC7 TAB3 BEND4 BST1 MREG DAD1 NOPCHAP1 DMAC2L HIKESHI EPS8 PEAK1 RNASEH1 SAMTOR SLC2A10 BBX UTP4 KDM3B DNAJC6 DDX60 C21orf58 FLNB KARS1 BTN1A1 NUFIP1 OTULINL SCIN LMCD1 DTHD1 POFUT2 CPO IDH1 MTRR RTN4 AP1G1 YBEY LRP2 PFN2 MAP4K4 KCNK3 PDK3 SERPINB1 ADAM11 PLCZ1 AADAC INSR SLC46A1 ZNF804A ALG8 CDH3 LIN52 DPYSL3 KMO CDC23 PDLIM3 RPP38 SCRG1 ADAMTS9 TAT TIPARP PCNX2 MGAT4C CDH20 TMEM245 TRAPPC2L BASP1 TMEFF2 TMEM168 PUS10 DAPK2 MAP1LC3B CDH12 PSME4 PRRG1 DAPK3 SETD2 KITLG TGFBRAP1 NFKB1 DBF4B MED9 RASGRP1 TMEM59L FAM171A1 CGRRF1 TNN TDRP ISYNA1 PCNT CXXC4 SLC30A3 DYNC1I2 CENPU OSGIN2 NSF EPHX2 RBPJ FAM161B NDUFA10 RARRES1 SMARCD2 TMEM179 TCERG1 PSMC6 DRC4 SYP GLP2R ANTXR2 PRCP NCOA3 CRK MYF6 IL36R ITGB5 CABP1 DCAF17 IFT80 CYB5B DNAJC8 SUCNR1 UNC80 CABLES1 HMGB2 LMLN EEF1B2 LANCL1 GPR171 TMEM33 ADAT1 JAG2 TLCD1 AFF2 DIAPH3 PTH2R PCARE VPS4B TBC1D19 SLCO1A2 GREB1L C5orf22 RFX8 ACADS KDSR UNC79 SLC25A20 TMEM156 SCX RPAP2 MYO1D ZNF622 VEPH1 TMCC1 CHIC1 MYO18A CBLN1 MND1 PRR5L RHNO1 CFAP97 LTBP2 UPK1B WWTR1 DHRS9 TRIM71 VSTM2A NUDT9 ZMPSTE24 ARHGEF18 PLD4 SLC67A2 CYLD FTCD KLHL41 SIVA1 GJD2 LYPLA1 CUBN ADGRB3 KLHL22 FERRY3 ERAL1 TRDMT1 EIF2A TEAD4 MVD P2RX1 BOD1L1 TASL SPRTN NARS2 MYLK4 EPS15L1 ANKRD66 BARHL2 PCMTD1 USP3 PRDM8 ARRDC2 WNT3 BANP ARHGEF38 RLIG1 TSPAN3 SEL1L3 SHCBP1 C1QL1 GIMD1 RERGL S1PR1 CA12 CMKLR2 KLF2 SELENOT NKX3-2 DUSP19 RNPEP CNTN3 LRRC32 CALR3 ZNF644 MEP1B SRSF5 CCDC14 KYAT3 MIB1 FBXO3 RAPGEF4 SRGAP3 HECW2 PTAFR GUCY2D CMTM8 NTPCR ALKAL2 RP1 DUS3L PRKDC LRRC49 METAP1D FOXP1 PEX26 DIP2A FGF23 DTX3L SLC39A12 AICDA FHOD3 NR0B2 DCAF5 RABIF AREG BRPF3 HJURP FBLN5 PROM1 DNAH5 CBFA2T3 MYF5 GOLT1B IQCJ AKAP19 APPL1 SOD3 B4GALT6 KLHL26 TMEM163 STYX NRP2 ANKRD13B KHK TAFA1 MIS18BP1 SCG5 SEMA5A IFT22 DCP1A PLRG1 UBE2QL1 PPP1R1C SYTL2 SLC26A6 NUFIP2 NUAK1 SNAI2 PITX2 SHANK2 XPO1 VPS9D1 BMP2K ATP2B1 C1QL2 CLIC5 CERS6 APBA2 VCPKMT YWHAH ART1 RAD51B TTC28 PKP1 ASXL2 EGFR CEP70 SERPINB5 TBX6 FZD7 SNAI1 NUP37 AGPAT5 PARP11 BCAT1 PGPEP1 ENTPD5 OLAH TSKU OTOF SYNJ2BP ENY2 EREG LCORL DAAM2 ZC3H18 CMTM7 OLFM4 FAM3D AQR TTC17 DERL3 MLPH LMOD3 POLDIP2 CACNA1S BOLL TC2N IL1RAPL1 HDAC4 PRR29 PARPBP PPFIA1 LANCL3 GJC3 MYO9B ABAT GDAP1L1 DNMT3A RBSN ZCCHC4 SIAH1 GSTT1 COL6A1 ARX EIF2S3 CAPRIN1 FGF3 BTBD3 EIF3E TMEM229B WNT11 BARD1 IGF1 GPR37L1 CFAP210 CALD1 RUNX1T1 GFRA3 HNF1A OTOL1 FLOT2 TLCD2 SNTN ACSF2 KLHL42 NMT1 ZC3H14 BPGM OSER1 TNNT2 BNIP2 SLCO2B1 BIK CDX4 GCH1 TSNAX LHFPL5 CDCA4 OAZ1 MFSD1 HACD2 R3HDM1 LRTM1 PLEKHD1 RTRAF TMEM263 FBXO33 CHST6 SLCO1C1 SLC13A2 ADPRM TOGARAM2 MICOS13 DPH6 NUP88 ZNF513 DNAJB14 ACBD7 DBI FAR2 NRG4 MISO1 ZNF148 KDM1A EIF2B2 MDGA2 STAM TM4SF18 PTCHD4 CDT1 TBC1D2B RASGEF1B ACSL1 TIMM22 NKD1 PIGH RGCC SOS2 TMEM266 TMEM222 MPHOSPH10 EPCAM MFSD6 LRIT3 SMYD4 WDR17 TTPAL SAFB GAB2 PHOX2B HADHB PAPPA2 FBXO25 HADHA DEPDC5 DYNC1LI1 CNOT11 SYCP3 NPB GPR27 ADSS1 MYO7A CFAP96 RAB8B POLR3B IREB2 CPSF2 ATP5IF1 ITFG2 ABCA12 G3BP2 TENM3 SMIM20 ITGB2 SPPL3 LGMN SUMO1 MAP3K20 RIN3 TAFA4 RSPH14 GLRA3 SANBR COPB2 PHLDA3 NLGN1 EXOC2 DUSP6 FAM171B SPECC1 KCNA5 ZNF469 DSG1 UBA3 VPS4A C12orf75 C7orf57 RNF149 VHL AGBL5 KCTD14 STEAP3 EVA1A KBTBD8 RPAIN FAM32A MPV17 ATCAY CUX1 SHQ1 SMC4 RABGAP1L HSF1 TMEM37 PPP1R8 DRAM1 MYO3B SCMH1 NTS SCARF1 TNFRSF11A CFAP20DC SLC26A7 CDH9 MME SSH2 PROCA1 PGF TXNDC9 SNTG2 HNF4A NPNT TRPC7 DCTD PTGDR TOPAZ1 SCAPER CELF5 RHO MMP16 SELENOK FAIM CLCA1 PTRHD1 LYG2 TAOK1 CHTF8 UPB1 NAV1 HSPE1 ARF4 FMN1 CNIH1 FRMD6 UCN PCBP3 CDH6 NAB1 TTC7B DARS1 SRD5A1 ESS2 SLC30A9 CISD2 GATA6 MN1 TENT4B RBP1 LONP2 SYT2 PIKFYVE DNAH8 SERINC3 NSRP1 PAPSS1 CLNS1A UBE2V2 RNF166 SOX5 DEF8 GEMIN2 SSTR1 MRPS25 GMDS AFF3 CHERP TSSK6 POLE2 OTC GPR132 ANAPC4 TK1 FKBP3 NAALAD2 DDX51 GNG2 OXR1 FAM181B ZNF302 RAB30 EYA3 NTNG1 TRMT10A PSMD7 SLC41A2 ACTB SPDYA PTPN7 CHRNA5 LOC102724197 B3GALNT2 KLHL28 NAT10 CHGA PHLPP1 LRRC8D CARF WASHC4 CHCHD10 ANKRD42 COMMD9 NEXMIF PPIG THSD7A UNC5C PITPNB CDH15 OSBPL10 FBXL5 STAT4 QDPR IPO9 LONRF2 RECQL CRKL FOXM1 STK32A BLTP2 ARHGEF26 CITED4 TPO FCF1 MRPS22 MAPK13 OSGEPL1 JAG1 ASB5 SYTL5 PRMT8 PACSIN2 ZCCHC2 HPGD PSMD11 COMMD2 TM2D3 KIAA0513 CNOT10 BTBD8 RIMS4 VPS35 PPFIA4 MGAT2 IMP3 BMPR1B PRIMA1 RAP2B LRRC8C TMEM126A SLC33A1 UFSP2 MYL1 CHST11 ANKRD11 ASNSD1 NSUN2 MTTP COG3 CCNL1 ATIC SPATA7 TXNRD1 TBCE ARAP2 PSMD6 PTPRO FBXO11 PAH SLITRK2 AKR1B10 ESYT3 PSMC5 PDK1 WDR75 SHISAL1 MAGI1 MYOCD PPARGC1A ECRG4 IGSF11 PIGL KIF3C DCSTAMP THBS1 DHRS7C STRAP SLC6A15 HELT HEBP2 MEP1A PHF14 GPR176 ACYP2 EMC7 SHISA3 FGF6 TUBB3 TRHR NBEAL2 JPH3 BICD2 TFPI MAP4K5 RAP1GDS1 EED TMEM186 ANP32B TTLL1 MTHFD2L CYBRD1 ARG2 EOGT VTN FASTKD1 FGFBP2 SPAG5 KIF12 JAKMIP2 R3HDML COL5A2 TRAF4 HOMER3 ARIH2 UBR7 VSTM2B MAP3K14 AVEN BLMH RAB3A EEF2 MOB4 MCAT BDNF TCHH ADORA2B TMEM106B FANCA SH3YL1 KIF9 SLC9A1 ACADL ICA1 ARL8A FGF19 SUCLG2 SERPINB6 CCDC93 SPTBN1 KREMEN1 SSBP4 NDUFS1 TBC1D1 CHRM5 PIPOX UBE2G1 DNAAF19 PPP4R2 SLC13A3 ACER1 TIGAR TYR PKD2 SPATA4 PBK B3GNT2 CRYBB1 ANO5 KATNBL1 CYB5R1 MRC1 MBD4 AIMP1 HNRNPR PDLIM5 NID2 PRKAR2A CD44 TSPAN5 CACNA2D1 THOC7 ELF1 RFTN2 MAST3 TOMM20 NFAT5 RASSF9 AKR1B1 DENND6A GPM6A CEP44 MED12L VWC2L GSG1L2 NDUFC2 ARL14 NOX4 TMEM182 FGF5 WNT3A KLF7 FRZB STX12 ADCY6 TSC22D1 EIF4E NEMP2 INSIG2 ABHD3 TMEM220 SBK2 CNTN6 KDM5B P4HTM PARVG LINGO3 MAPRE3 FZD4 EGF CPS1 CSMD3 GALNS VRK1 WNT9B VEGFC ANO1 MDH1B TRIP11 BORCS8 AFF1 BCL2 ALDH6A1 UBE2Q2 RAD51AP1 DOCK4 PPP2R2B GLS2 ANKEF1 FMNL1 CNTN4 GBP1 TRAF6 KCTD2 FOXF2 SYNDIG1L PNN RPP14 CCT5 ASB14 MBNL1 CRLF1 H2AZ1 NQO1 LRIG1 HTR5A GOSR2 OTULIN DHX38 RSPO2 DERA ATPSCKMT NRDE2 DBNDD1 SH3RF2 STIM2 EFCAB11 NECTIN3 BOP1 ZDHHC18 CAVIN2 NIP7 NBN CRTC1 ZNF326 PEX11G PIK3IP1 TMEM185A SIPA1L1 IRF2BP2 CHL1 GFAP MTRF1 SNTB2 MAP2K4 SMPD4 SAMD4A VIM SLC39A9 DNAH12 EHF GPALPP1 ITGA8 TDG HS2ST1 RILP CCDC25 DGCR2 CTNND2 CIB3 METTL5 ZC2HC1C GULP1 TTLL12 ASCL1 SMAD5 DHX15 NIN FAM117B GTF3C3 SNX20 ATP8A1 TAPT1 DSC1 RUNDC3B CCDC149 IKZF2 NAA16 ACOX2 RLIM IL33R NR0B1 SEZ6 ANKRD33B C19orf44 TM4SF4 IP6K2 JUND ACSBG1 ATXN7 HTD2 SIRT7 TRPM1 NMT2 ATP2A3 AREL1 FSD1 SLC5A6 LRP12 NMNAT3 ZCCHC14 ME3 RBP2 LRTOMT XKR8 JDP2 LARS1 CAV3 UBE2D3 PLCH1 PHLPP2 TDP1 KCNK5 TP53RK INF2 OSTC PPP4R3A L2HGDH SLC25A42 GNPTAB KLHDC4 ABHD6 FAM237A SLC25A26 COPE CCDC88C ARF6 MED15 RPRD1A KDF1 COL18A1 SELENOF SUSD2 IFT43 UNC119 GRXCR2 MLH3 FEZF2 AKT1 JMJD4 SDF2 TMEM9 FAM110C HACD1 STT3B LEF1 CYP39A1 DNAJA4 PLXND1 IL1R1 KLHDC2 TANGO6 DPEP1 GCGR PTPRQ CFI THUMPD3 A4GALT IRF2 LSAMP IGFN1 SEC23A EN1 ITPK1 TSC22D2 GPR149 EPGN F2RL3 RAB28 BDH2 RABEP1 SLCO1B3 PSTPIP1 SLC19A1 WFIKKN2 UBA52 WDR12 VPREB3 CEBPD DAPP1 IGLL1 GREM1 MUC13 SLC1A2 FBXO22 SPP1 SLC6A4 UBE2F RYBP ANK3 UNC119B ZFPM2 TSGA10 CRYBA1 SLC25A12 PTER TRAPPC11 PTPRS SLC9B2 DYTN SP5 EFCAB5 WBP4 LGR6 ALCAM COL26A1 IGSF10 ASIC2 LEPR ADA TMEM47 HNF4G PRDX4 SLC5A1 FASTKD2 PRSS23 ING2 PTPRG TMEM17 ACTN1 TNFRSF14 SCTR PYGL COL6A2 SLMAP SNX25 S100B METTL21A STOX2 MITF FHIT CHDH ACSS3 SERPINB10 SNRPD3 BCR RNF138 ELL PPFIBP1 CCDC90B ENPP4 FBXL22 IFNG STAT1 HSPD1 RIMKLB SSR3 SCUBE1 CDK10 MRPL30 SULT4A1 ESCO1 C8orf88 PXDN TRIM2 TBCK DHX33 CDKN2AIP OTUD6A NECAB1 TMEM231 TSPAN9 NCAPG APIP PHF12 P2RY13 RAD18 WDR43 PLCL1 SLX4IP FGG NT5DC3 SLC34A2 PTX3 ISCA2 SFN OST4 WRNIP1 UQCRC1 RAB36 NWD2 ASXL3 SHOX2 HSD17B11 DNAJA2 MEPE GMPS CACNA1G FGA PATZ1 TMEM18 LMO3 RAG1 TMEM161A MAF1 BATF COL3A1 ACSBG2 SPATA16 KLHL23 BMP4 TRIO GRN TMEM68 CASP6 ADGRA3 C1orf146 KCNK13 ERBB4 TCAIM PCNX1 ZNF821 ADORA2A RAG2 TMIGD1 CAPZA3 DDTL PRIMPOL RELCH CCND2 TGFBR2 PGAP1 NDUFB1 SERPINF2 PCDH9 COA6 RNF121 NUDCD1 CRABP1 CD300LG IDS KCNK1 CDIN1 SNTG1 LRR1 ROPN1L ATP6V1H IL2RG PMM2 CHRNA2 IL5RA TSPAN7 PLA2G12A PLEKHF1 SKIC8 SRR ACBD4 KCNK16 KIF6 ATRAID GNAZ HEATR3 TRIM9 KCNK15 GABARAPL2 NCK1 SNAP47 GGT5 PIK3C2G ORC6 KLHL14 METTL22 WDHD1 DLX2 DERL2 ERH LDB2 CFAP221 RPS29 C1QL3 SNX4 POC1B CPAMD8 ACTC1 SPNS3 CALM1 APPL2 SUSD6 SPECC1L HPGDS ASTN1 FOXC1 TTC9 LTO1 IRF8 CREG2 PPP1R12B SEC24B COPG1 NCKIPSD SLC12A8 AHSG MEF2B MYLK YWHAE KCNK12 FHL2 SPCS3 APOO ALDH1L2 TAS2R4 IFI30 NEMF COP1 TGFB3 SULF2 SMIM7 HESX1 TSPO NOB1 PXK COQ10B INTS12 KCTD6 TCEA1 TTLL5 GAD1 DDX49 RAB3GAP1 RSF1 ABCD4 EPHX4 RPL23A ARL6IP5 TM4SF1 CCN5 PCYT1B SLC7A5 ZMYND8 VMA12 IL17RD ANAPC15 HCFC2 TACR3 PTPN13 EIF4ENIF1 TASOR CENPE CCDC110 THOC1 ZFX LMO2 WWP1 ZRANB3 ADI1 RIMS2 MANBA ANKH SLX9 CCDC66 POMC TMF1 SLC39A10 MCM4 EVC2 TMEM114 MRPL19 SCHIP1 ZDHHC7 RWDD4 GSTA4 DROSHA CIDEC CENPV ELF5 MCPH1 MAP2 EFTUD2 XKR4 EIF2B4 GYG1 PHKB PCDH7 SUPT6H ENPEP OPRK1 GAR1 EIF4E3 EIF2AK4 MTMR10 TENT5B ZNF770 ADAMTS10 PIP4P2 RAB34 ALX1 C2orf76 NTF3 PKIG DISC1 HFM1 SLC25A4 SAT1 REL IFT172 ZFPM1 GXYLT2 TPM4 B3GALNT1 PACRGL CACYBP ARHGEF3 TMC6 NABP1 GRM5 C14orf180 ZNF536 PREX1 CAMKK1 EIF5B TCP11X2 FOXJ2 CDKN1B LGR4 NPBWR1 MKKS FRMD4B CCNT2 IDH3A EBAG9 PROK2 C2CD4A LRP2BP COXFA4 ALK ACTBL2 GLMN IRAK2 ERO1A FUT6 CNGB3 PIK3R2 CRBN CA5A GOSR1 KIF26A RPL13 PDHX PNPLA3 TUBA3E NOL4 MSH6 MRPS14 SYBU HDIP1 IL18RAP ABHD12B RIC8B SELENOI GSTA3 NDUFAF3 MC4R SGMS2 RBMS3 SLCO1B1 APRT RRH DNAJC27 DPP10 TENM4 AHNAK2 NFYB RSRC1 PLCD3 DDX18 MARCHF6 SIN3B GMFB TAS2R7 ADGRF4 CENPO NEK10 FZD2 SLC35F3 MRPS35 TMX1 ZAP70 SSB TMEM64 PI4K2B FNDC4 KRTCAP3 FASTKD3 SCARA5 SLC22A31 MIF4GD ISL2 RMDN1 PPM1G C18orf21
